Source: Rummagene, which extracts columns of genes from supplementary tables. Genes are given as human symbols even where the study used another organism, and not in the table's order.

Genes (7): ZEB1, ZEB2, TWIST2, SNAI1, SNAI2, GAPDH, TWIST1
Column: mmc1.docx-0-Gene

Genes (8): SNAI2, MECOM, TWIST1, GAPDH, ZEB1, TWIST2, SNAI1, ZEB2
Column: mmc1.docx-1-Protein

Paper: PMC10884757
